Paper: PMC5692555 (part 1 of 3)
Source: Rummagene, which extracts columns of genes from supplementary tables. Genes are given as human symbols even where the study used another organism, and not in the table's order.

Column: pnas.1708341114.sd02.xlsx-down-regulated_SSEA-5-gene_name
Caption: the bivalent or double-negative class in undifferentiated cells (Fig. 2 C and E and **Dataset S2**)
Genes (531): AASS, ABRAXAS1, ACADSB, ACOXL, ACSL4, ACTA1, ACTN3, ADAM22, ADAM23, ADCY1, ADCY2, ADCYAP1R1, ADD2, AFF2, AGMAT, AGPAT5, AIF1, AK4, ALDH1B1, ALDH1L2, ALDH3A2, ALDOC, ALPL, ANKRD13B, ANOS1, APOO, ARAP3, ARHGAP42, ARHGEF6, ARK2C, ARMH4, ARRB2, ARSL, ASNS, ATCAY, ATP1A2, ATP1A3, ATP1B2, ATP8A1, B3GALT1, B3GALT5, BCAT1, BCOR, BEND3, BEND4, BEX1, BEX5, BLM, BLVRA, BMAL2, BRINP1, BRIP1, BST2, BUB1, C1orf94, C4orf51, CA14, CA8, CABYR, CACHD1, CACNA2D2, CACNG7, CAD, CADM2, CALB1, CAMK1D, CAMKV, CAV1, CAVIN3, CCDC112, CCDC136, CCDC138, CCDC141, CCDC152, CCDC177, CCDC88A, CCL2, CCL26, CCND1, CD109, CD200, CD320, CDA, CDC6, CDC7, CDCA7, CDCA7L, CDH2, CEBPZ, CECR2, CELF2, CENPM, CENPU, CENPV, CER1, CFAP95, CHAC2, CHAF1A, CHEK2, CHRDL1, CHRNA5, CHST6, CHST9, CLGN, CLSPN, CLU, CLYBL, CNKSR2, CNMD, CNTN1, COQ3, CPNE7, CPT1A, CPXM1, CRABP1, CRYGB, CXCL5, CXCR4, CYB561D2, CYFIP2, CYP2S1, CYTL1, CYYR1, DAB1, DCLK1, DDAH1, DDB2, DEPDC1B, DLGAP5, DNAJB5, DNMT3B, DOCK2, DPPA4, DPYSL2, DPYSL3, DSCC1, DSEL, DTD1, DTL, DTWD2, EBPL, ECSCR, EIF2AK4, EIF4E3, EIF4EBP1, ELAVL2, ENPP2, ETS1, ETS2, ETV1, ETV4, ETV5, EXO1, EXOSC2, EXOSC5, FABP6, FAM111B, FAM124A, FAM171B, FAM209B, FAM216A, FAM229B, FANCL, FAT4, FERMT1, FEZF1, FGD4, FGF16, FGF19, FGF2, FGFBP3, FLT1, FLVCR1, FNDC10, FOXD3, FOXD4L6, FRMD5, FZD7, FZD9, GABRA3, GABRQ, GAL, GALNT3, GALR2, GAP43, GART, GDAP1, GDF3, GDPD2, GEMIN2, GFPT2, GINS1, GINS2, GJC3, GLB1L3, GLI1, GLI2, GMNN, GNAL, GNG3, GNG4, GNPNAT1, GNPTAB, GPC4, GPM6B, GPR176, GPR27, GPR3, GPR63, GPRASP3, GPRC5B, GRB14, GRIA3, GRID2, GRPR, H1-1, H2BC14, H3C13, H4C4, HAPLN3, HBQ1, HELLS, HESX1, HHLA1, HIP1, HLTF, HNRNPU, HOMER2, HPRT1, HS3ST5, HTR1D, HYCC1, IDO1, IFITM1, IFITM2, IGSF1, IGSF21, IGSF8, ITGA6, ITM2A, JADE1, JAKMIP2, JARID2, JMJD1C, JPH1, KAT6B, KCND2, KCNT2, KDR, KIF11, KIF15, KIF1A, KIF21A, KIF5A, KIF5C, KLHL3, KLHL4, KLKB1, KNOP1, LARGE2, LCK, LIN7A, LMO7, LNP1, LPAR3, LPAR4, LRAT, LRIG1, LRP8, LRRC2, LRRC34, LYAR, MACF1, MAD2L1, MAGEB17, MAGI2, MAMDC2, MAP2K6, MAPRE2, MCM6, MDN1, MEGF10, MFGE8, MFSD2A, MGAT4C, MLKL, MME, MNS1, MRAP2, MT1G, MT1X, MTHFD1, MTHFD2, MYEF2, MYO1E, NALF2, NANOG, NAP1L2, NAP1L3, NBEA, NCAPG2, NDC80, NDUFAF2, NEFL, NEIL3, NELL2, NETO1, NID1, NKAIN1, NLN, NMRK2, NMU, NOC3L, NODAL, NOL11, NOLC1, NPM3, NPTX1, NQO2, NRXN1, NUDT10, NUDT15, NUP35, NXPE3, OC90, OIP5, OLFM1, OLFM2, ORC1, OSBPL6, OTX2, OXCT1, P2RY1, PAK1, PAK1IP1, PAPSS2, PAQR5, PCNA, PCNX2, PCYT1B, PDE6G, PDK3, PDLIM3, PDZD4, PF4, PGM2L1, PHC1, PIAS3, PIM2, PIMREG, PIPOX, PKN1, PLAAT1, PLCB4, PLCH1, PMAIP1, POLQ, POLR3G, POLR3K, PPAT, PPIL1, PPP1R1A, PRDM14, PRELID3A, PREX2, PRICKLE1, PRIM1, PRKCQ, PROK2, PRPS1, PSAT1, PSIP1, PTBP2, PTPRG, PTPRS, PTPRZ1, PVALB, PYGL, RAB38, RAB39A, RABGAP1L, RAD54L, RAMP2, RBP7, RECK, RFLNB, RGS10, RND2, RND3, RNF125, RNF138, RNF157, ROR1, RPL22L1, RPP25, RPRML, RRAGD, RRAS2, RRP15, RRP1B, RTKN2, RUVBL1, SACS, SALL1, SALL2, SAMHD1, SASH1, SCCPDH, SCG5, SCML2, SCN8A, SDC1, SEMA3A, SEPHS1, SEPTIN3, SERPINF1, SFRP2, SGCB, SHFL, SIRT1, SKA3, SLC1A5, SLC20A1, SLC24A2, SLC25A21, SLC43A1, SLC47A1, SLC6A15, SLC7A1, SLCO3A1, SLF1, SMPDL3B, SNCA, SNTB1, SORBS1, SORD, SOX2, SP4, SPC25, SPRY1, SRPX, ST6GAL1, ST6GAL2, ST8SIA3, STARD9, STC1, STEAP2, STK33, STK39, STX1B, STXBP1, SYN3, SYT14, SYT2, SYT6, TACC2, TARS1, TBC1D4, TCEAL2, TCF15, TCF7L1, TEK, TERF1, TESC, TEX15, THBS2, THBS4, THY1, TICRR, TIMP4, TM4SF18, TMEM131L, TMEM132B, TMEM132D, TMEM158, TMEM45A, TMEM98, TMT1B, TNFRSF8, TNMD, TNRC6A, TOX, TOX3, TP53, TRIB2, TRIM2, TRIM22, TRPC4, TSPAN2, TTC39C, TTF2, TUBB4A, TXLNG, UBE2L6, UBE2S, UCHL1, UGT8, UNC13A, UNC5D, UPK1A, USP44, UTP20, VASH2, VAT1L, VCAN, VIM, VRTN, WASF3, WDHD1, WDR35, WDR44, WNK2, WNK3, YARS1, ZBTB3, ZDHHC22, ZIC2, ZIC3, ZIC5, ZNF280B, ZNF280C, ZNF398, ZNF483, ZNF589, ZNF649, ZNF730, ZNF732, ZNF770, ZNF878, ZSCAN10, ZYG11A

Column: pnas.1708341114.sd02.xlsx-down-regulated_APA--gene_name; pnas.1708341114.sd02.xlsx-down-regulated_APA-gene_name
Caption: the bivalent or double-negative class in undifferentiated cells (Fig. 2 C and E and **Dataset S2**)
Genes (530): AASS, ABRAXAS1, ACADSB, ACOXL, ACSL4, ACTA1, ACTN3, ADAM22, ADAM23, ADCY1, ADCY2, ADCYAP1R1, ADD2, AFF2, AGMAT, AGPAT5, AIF1, AK4, ALDH1B1, ALDH1L2, ALDH3A2, ALDOC, ALPL, ANKRD13B, ANOS1, APOO, ARAP3, ARHGAP42, ARHGEF6, ARK2C, ARMH4, ARRB2, ARSL, ASNS, ATCAY, ATP1A2, ATP1A3, ATP1B2, ATP8A1, B3GALT1, B3GALT5, BCAT1, BCOR, BEND3, BEND4, BEX1, BEX5, BLM, BLVRA, BMAL2, BRINP1, BRIP1, BST2, BUB1, C1orf94, C4orf51, CA14, CA8, CABYR, CACHD1, CACNA2D2, CACNG7, CAD, CADM2, CALB1, CAMK1D, CAMKV, CAV1, CAVIN3, CCDC112, CCDC136, CCDC138, CCDC141, CCDC152, CCDC177, CCDC88A, CCL2, CCL26, CCND1, CD109, CD200, CD320, CDA, CDC6, CDC7, CDCA7, CDCA7L, CDH2, CEBPZ, CECR2, CELF2, CENPM, CENPU, CENPV, CER1, CFAP95, CHAC2, CHAF1A, CHEK2, CHRDL1, CHRNA5, CHST6, CHST9, CLGN, CLSPN, CLU, CLYBL, CNKSR2, CNMD, CNTN1, COQ3, CPNE7, CPT1A, CPXM1, CRABP1, CRYGB, CXCL5, CXCR4, CYB561D2, CYFIP2, CYP2S1, CYTL1, CYYR1, DAB1, DCLK1, DDAH1, DDB2, DEPDC1B, DLGAP5, DNAJB5, DNMT3B, DOCK2, DPPA4, DPYSL2, DPYSL3, DSCC1, DSEL, DTD1, DTL, DTWD2, EBPL, ECSCR, EIF2AK4, EIF4E3, EIF4EBP1, ELAVL2, ENPP2, ETS1, ETS2, ETV1, ETV4, ETV5, EXO1, EXOSC2, EXOSC5, FABP6, FAM111B, FAM124A, FAM171B, FAM209B, FAM216A, FAM229B, FANCL, FAT4, FERMT1, FEZF1, FGD4, FGF16, FGF19, FGF2, FGFBP3, FLT1, FLVCR1, FNDC10, FOXD3, FOXD4L6, FRMD5, FZD7, FZD9, GABRA3, GABRQ, GAL, GALNT3, GALR2, GAP43, GART, GDAP1, GDF3, GDPD2, GEMIN2, GFPT2, GINS1, GINS2, GJC3, GLB1L3, GLI1, GLI2, GMNN, GNAL, GNG3, GNG4, GNPNAT1, GNPTAB, GPC4, GPM6B, GPR176, GPR27, GPR3, GPR63, GPRASP3, GPRC5B, GRB14, GRIA3, GRID2, GRPR, H1-1, H2BC14, H3C13, H4C4, HAPLN3, HBQ1, HELLS, HESX1, HHLA1, HIP1, HLTF, HNRNPU, HOMER2, HPRT1, HS3ST5, HTR1D, HYCC1, IDO1, IFITM1, IFITM2, IGSF1, IGSF21, IGSF8, ITGA6, ITM2A, JADE1, JAKMIP2, JARID2, JMJD1C, JPH1, KAT6B, KCND2, KCNT2, KDR, KIF11, KIF15, KIF1A, KIF21A, KIF5A, KIF5C, KLHL3, KLHL4, KLKB1, KNOP1, LARGE2, LCK, LIN7A, LMO7, LNP1, LPAR3, LPAR4, LRAT, LRIG1, LRP8, LRRC2, LRRC34, LYAR, MACF1, MAD2L1, MAGEB17, MAGI2, MAMDC2, MAP2K6, MAPRE2, MCM6, MDN1, MEGF10, MFGE8, MFSD2A, MGAT4C, MLKL, MME, MNS1, MRAP2, MT1G, MT1X, MTHFD1, MTHFD2, MYEF2, MYO1E, NALF2, NANOG, NAP1L2, NAP1L3, NBEA, NCAPG2, NDC80, NDUFAF2, NEFL, NEIL3, NELL2, NETO1, NID1, NKAIN1, NLN, NMRK2, NMU, NOC3L, NODAL, NOL11, NOLC1, NPM3, NPTX1, NQO2, NRXN1, NUDT10, NUDT15, NUP35, NXPE3, OC90, OIP5, OLFM1, OLFM2, ORC1, OSBPL6, OTX2, OXCT1, P2RY1, PAK1, PAK1IP1, PAPSS2, PAQR5, PCNA, PCNX2, PCYT1B, PDE6G, PDK3, PDLIM3, PDZD4, PF4, PGM2L1, PHC1, PIAS3, PIM2, PIMREG, PIPOX, PKN1, PLAAT1, PLCB4, PLCH1, PMAIP1, POLQ, POLR3G, POLR3K, PPAT, PPIL1, PPP1R1A, PRDM14, PRELID3A, PREX2, PRICKLE1, PRIM1, PRKCQ, PROK2, PRPS1, PSAT1, PSIP1, PTBP2, PTPRG, PTPRS, PTPRZ1, PVALB, PYGL, RAB38, RAB39A, RABGAP1L, RAD54L, RAMP2, RBP7, RECK, RFLNB, RGS10, RND2, RND3, RNF125, RNF138, RNF157, ROR1, RPL22L1, RPP25, RPRML, RRAGD, RRAS2, RRP15, RRP1B, RTKN2, RUVBL1, SACS, SALL1, SALL2, SAMHD1, SASH1, SCCPDH, SCG5, SCML2, SCN8A, SDC1, SEMA3A, SEPHS1, SERPINF1, SFRP2, SGCB, SHFL, SIRT1, SKA3, SLC1A5, SLC20A1, SLC24A2, SLC25A21, SLC43A1, SLC47A1, SLC6A15, SLC7A1, SLCO3A1, SLF1, SMPDL3B, SNCA, SNTB1, SORBS1, SORD, SOX2, SP4, SPC25, SPRY1, SRPX, ST6GAL1, ST6GAL2, ST8SIA3, STARD9, STC1, STEAP2, STK33, STK39, STX1B, STXBP1, SYN3, SYT14, SYT2, SYT6, TACC2, TARS1, TBC1D4, TCEAL2, TCF15, TCF7L1, TEK, TERF1, TESC, TEX15, THBS2, THBS4, THY1, TICRR, TIMP4, TM4SF18, TMEM131L, TMEM132B, TMEM132D, TMEM158, TMEM45A, TMEM98, TMT1B, TNFRSF8, TNMD, TNRC6A, TOX, TOX3, TP53, TRIB2, TRIM2, TRIM22, TRPC4, TSPAN2, TTC39C, TTF2, TUBB4A, TXLNG, UBE2L6, UBE2S, UCHL1, UGT8, UNC13A, UNC5D, UPK1A, USP44, UTP20, VASH2, VAT1L, VCAN, VIM, VRTN, WASF3, WDHD1, WDR35, WDR44, WNK2, WNK3, YARS1, ZBTB3, ZDHHC22, ZIC2, ZIC3, ZIC5, ZNF280B, ZNF280C, ZNF398, ZNF483, ZNF589, ZNF649, ZNF730, ZNF732, ZNF770, ZNF878, ZSCAN10, ZYG11A

Column: pnas.1708341114.sd02.xlsx-up-regulated_SSEA-5-gene_name; pnas.1708341114.sd02.xlsx-up-regulated_APA--gene_name; pnas.1708341114.sd02.xlsx-up-regulated_APA-gene_name
Caption: the bivalent or double-negative class in undifferentiated cells (Fig. 2 C and E and **Dataset S2**)
Genes (798): AADAT, ABCD3, ABCG2, ACADL, ACKR3, ACP3, ACSF2, ACSL1, ACSS2, ADAM12, ADAM9, ADAMTS18, ADAMTS3, ADAMTS6, ADAMTS9, ADCY10, ADHFE1, ADRA1B, AFAP1L2, AHNAK, AJAP1, AKT3, AKTIP, ALAD, ALCAM, AMOT, AMOTL1, ANKMY2, ANKRD1, ANKS1A, ANO6, ANXA3, ANXA4, ANXA9, AP1S1, APOA2, ARF6, ARFGEF2, ARHGAP10, ARHGAP18, ARHGAP24, ARHGAP28, ARHGAP29, ARHGAP31, ARHGAP32, ARID3A, ARID5B, ARL15, ARL4C, ARRDC3, ARSD, ARSG, ART5, ASAP1, ASAP2, ASXL1, ATG7, ATP10D, ATP11B, ATP12A, ATP1A4, ATP2B1, ATP2B4, ATP6V0A4, ATP6V0D2, ATP6V1C2, ATP6V1H, ATP7B, ATP8B1, B4GALT1, B4GALT6, BACE1, BAMBI, BARX2, BCL2, BCL2L11, BCL6, BHLHE40, BMF, BMP4, BMPR2, BNC1, BNIPL, BOC, BTG2, BTK, BZW2, C1orf105, C1orf115, CA2, CA5B, CAB39L, CACNG4, CALCOCO1, CAMK1G, CAMK2D, CAMK2N1, CAPN2, CAPN6, CASQ1, CBLB, CCBE1, CCDC122, CCDC126, CCDC191, CCDC69, CCKBR, CCNDBP1, CCNG2, CCR7, CCSER1, CD47, CD99, CDC50A, CDH1, CDH10, CDH11, CDH20, CDON, CEBPA, CGN, CHD3, CHN2, CHST15, CILK1, CIMAP3, CITED2, CLCN5, CLDN1, CLDN10, CLDN4, CLIC5, CLIP1, CLMP, CLN3, CLN5, CLSTN2, CNTN4, COG6, COL25A1, COL4A5, COL6A6, COLEC12, COMMD8, CPEB4, CRABP2, CREB3L2, CREBRF, CREG1, CRH, CRIM1, CRPPA, CRTC3, CRYBA1, CRYL1, CSAD, CSF1R, CSF2RA, CTSL, CTSO, CTSV, CTTNBP2, CXCL14, CYP11A1, CYRIA, CYSLTR2, DACT1, DAG1, DBI, DCAF6, DENND4A, DENND4C, DERA, DIAPH2, DIO3, DIP2B, DLC1, DLGAP4, DLL1, DLX3, DLX5, DLX6, DMD, DNAH11, DNAJC1, DNAJC15, DNAJC6, DNMBP, DNMT3L, DOCK9, DOK4, DOK5, DOK6, DOP1B, DSC2, DSP, DTX4, DUSP5, EDEM2, EDN1, EDNRB, EFHD1, EFNA1, EFNB2, EGFR, EGR1, EHBP1, ELF1, ELF2, ELF4, ELMO1, EMILIN2, ENC1, ENDOD1, ENPEP, ENTPD4, EPAS1, EPB41L3, EPB41L4A, EPHB1, EPSTI1, ERP27, ERRFI1, ERV3-1, ESYT2, EXPH5, EYA1, EYA2, F11R, FAM110B, FAM184A, FAM20A, FAM43A, FAM76A, FANK1, FAXDC2, FBLN1, FBN2, FBXO8, FCHO2, FDX1, FER, FEZ1, FGF10, FIGN, FLRT3, FMR1, FN1, FNIP2, FOS, FOXI1, FOXI3, FOXJ2, FOXO4, FREM1, FREM2, FRMD4B, FRRS1, FST, FUT4, FUT8, FYB1, FZD6, GAB2, GABRP, GADD45A, GADD45B, GALNT11, GALNT6, GAREM1, GAS1, GAS7, GATA2, GATA3, GCLM, GCM1, GDF6, GEM, GJD2, GLA, GLUD2, GM2A, GPR171, GPR39, GPR50, GPR78, GPR87, GPRC5A, GRAMD2B, GREB1L, GRHL1, GRHL2, GRHL3, GSTA4, GSTK1, GSTM3, GSTO1, GUCY1A1, HAND1, HAPLN1, HAS2, HCAR2, HDHD3, HDIP1, HERC1, HERPUD1, HEY1, HGSNAT, HIC2, HID1, HIPK3, HLA-DRB1, HLA-DRB3, HLA-DRB4, HLA-DRB5, HNMT, HOXB2, HPGD, HSD17B11, HSD17B14, HSPB1, HSPB8, HTR1E, HUNK, ID1, ID2, ID4, IFI6, IGDCC3, IGFBP3, IGFBP7, IGFBPL1, IGSF3, IKZF2, IL17RC, IL17RE, IL1R1, IL6, IL6ST, IRF2BP2, IRS1, ISL1, ITFG1, ITGA9, ITGAV, ITPRID2, ITSN2, IVNS1ABP, JADE3, JCAD, JUN, JUP, KALRN, KANK1, KANK4, KAT2B, KCNA4, KCNJ13, KCNK12, KCTD12, KDM6B, KDM7A, KHDRBS3, KIAA0040, KIAA1217, KIF16B, KIFAP3, KLF6, KLF8, KLHL24, KLK6, KRT16, KRT18, KRT19, KRT222, KRT23, KRT7, KRTAP21-1, LAMA1, LAMB1, LAMP2, LCP1, LEF1, LHFPL6, LIFR, LIMA1, LIN37, LMBRD1, LMBRD2, LPCAT2, LPGAT1, LRATD2, LRCH1, LRP1, LRP2, LRRC1, LRRC32, LRRC37A3, LRRC4C, LRRN1, LUM, LURAP1L, LY6E, LY6K, LYN, LYPD1, LYPD6, LYPD6B, MAB21L3, MACIR, MAFB, MAGED1, MAGEH1, MAGI3, MAN1A1, MANBA, MANEA, MAP2, MAP3K1, MAP3K8, MARK1, MBNL2, MBNL3, MCCC1, MCHR1, MED12, MED12L, MED13L, MEIS1, MEIS2, MERTK, MESD, METRNL, MFAP3L, MINAR1, MMP24OS, MMP28, MORC4, MOSPD1, MOSPD2, MPC2, MPP1, MPZL1, MSH6, MTARC2, MTMR10, MTSS2, MTUS2, MUC15, MXRA5, MXRA8, MYADM, MYCT1, MYO5B, MYOF, NABP1, NAV1, NBEAL1, NCOA3, NDRG2, NET1, NFIL3, NFKBIA, NHERF1, NHSL1, NMNAT2, NNT, NPNT, NR2F2, NRIP1, NRK, NRP1, NTF4, NUAK1, NUAK2, NUDT4, OLFML3, OPHN1, OPTN, OSBPL9, OSTF1, OVCH2, P2RY13, P2RY14, P2RY2, P2RY6, PALLD, PALS1, PAPPA2, PAQR8, PARD6B, PARP8, PARVA, PATJ, PBX1, PCLO, PCNX4, PDE10A, PDK4, PDZD2, PEG10, PGCKA1, PI4KA, PIEZO2, PIK3R1, PIP4K2A, PKDCC, PKP2, PLA2G2A, PLCE1, PLEKHA6, PLIN2, PLOD2, PLPP1, PLPP3, PLXDC2, PLXNA2, PMP22, POGLUT3, POSTN, PPARG, PPARGC1A, PPFIBP2, PPM1L, PPP3CC, PRICKLE2, PRKCH, PRKD1, PRKX, PRLR, PRR15, PRRG4, PRSS12, PRTG, PSTPIP2, PTCH1, PTCHD1, PTGIS, PTGR2, PTN, PTPRM, PTS, PXDC1, PXN, QPRT, RAB11FIP1, RAB25, RAB31, RADX, RAP2C, RAPGEF1, RARB, RARRES2, RASGEF1B, RASGRP1, RASSF9, RBMS1, RCOR1, RELL1, REV3L, RGL1, RGL2, RGS16, RHOB, RHOBTB2, RHOBTB3, RIN2, RIPOR2, RNF149, RNF152, RNF217, RNF43, RPS6KA3, RREB1, RTL5, RTN2, RUBCNL, RYBP, RYR2, S100A10, SACK1B, SAP30L, SAT1, SATB1, SBSPON, SC5D, SCPEP1, SCUBE3, SDK1, SECISBP2L, SELENOP, SEMA3C, SEMA3D, SEMA3E, SEMA6D, SEPTIN8, SERINC5, SERPINB9, SERTAD2, SESN3, SETBP1, SETD7, SFMBT2, SGCG, SGK1, SGK2, SGPP1, SH2D4A, SH3BP5, SH3KBP1, SHB, SHD, SIRAL2, SLC11A2, SLC12A2, SLC13A4, SLC15A1, SLC16A4, SLC16A6, SLC22A23, SLC22A5, SLC2A1, SLC2A3, SLC35D1, SLC35D2, SLC39A11, SLC3A2, SLC40A1, SLC44A2, SLC5A6, SLC60A2, SLC7A2, SLC7A4, SLC7A5, SLC7A8, SLC8A1, SLCO2A1, SLFN5, SLIT3, SLK, SMAD6, SMAGP, SMARCA2, SMPD1, SMPDL3A, SMPX, SMYD2, SNAI2, SNX13, SNX2, SNX25, SOCS3, SOWAHB, SOWAHC, SOX9, SPAM1, SPARCL1, SPDYA, SPIN4, SPINT1, SPINT2, SPMIP4, SPNS2, SPOPL, SPPL2A, SPTSSB, ST3GAL1, STAP2, STARD4, STAT6, STOM, STON2, STS, SUCO, SVEP1, SVIL, SYDE2, SYT7, TACC1, TACSTD2, TAGLN2, TANC1, TANC2, TBC1D1, TBC1D9, TBX3, TCF4, TCF7L2, TCIM, TEAD1, TEAD3, TESK2, TET2, TFAP2A, TFAP2B, TFAP2C, TFPI, TGFB2, THRB, THSD7A, TINAGL1, TLCD2, TLE3, TLE4, TMC5, TMCC3, TMEM139, TMEM150C, TMEM154, TMEM171, TMEM229A, TMEM31, TMEM51, TMEM54, TMEM87B, TMOD2, TMPRSS11E, TMPRSS13, TMTC2, TNC, TNFAIP3, TNFAIP8, TNFRSF19, TNFSF15, TNFSF8, TNS3, TOM1L2, TP53BP2, TP53INP1, TP63, TPM1, TPTE2, TRIL, TRIM17, TRIM21, TRIM38, TRIM55, TRIML2, TRPM4, TRPM7, TRPV6, TSC22D2, TSPAN13, TTC7B, TTLL7, TUFT1, TUT7, TXNIP, UBALD2, UBASH3B, UBE2J1, UBL3, UFL1, UNC13C, UNC5C, UPK2, USP25, USP43, VAMP5, VAMP7, VAMP8, VGLL1, VIPR1, VIPR2, VIT, VSIG2, VTCN1, WASL, WBP1L, WIPF1, WIPI1, WLS, WNT4, WWC3, XAGE2, YAP1, YPEL2, YPEL5, ZBTB10, ZC3H12C, ZCCHC2, ZFHX3, ZFP36, ZFP36L1, ZMAT4, ZNF117, ZNF124, ZNF436, ZNF440, ZNF518B, ZNF552, ZNF611, ZNF703, ZNF750, ZNF800, ZNF823, ZNF83, ZNF836

Column: pnas.1708341114.sd04.xlsx-4TFs-gene
Caption: bound by the four TFs, 122 (60%) were up-regulated in the APA+ cell population (**Dataset S4**)
Genes (185): AADACL3, ABCA4, ACOT2, ACVR1, ADAM18, ALDH4A1, AMOT, ANKRD1, ANXA3, ANXA4, ARHGAP24, ARTN, ASPRV1, ATRAID, BACE1, C1QTNF6, CA12, CA14, CDH10, CDX2, CERKL, CFAP410, CHML, CMTR2, COLEC12, CRIP1, CSF1R, CSGALNACT1, CYP1B1, DCP1A, DEPP1, DGKD, DIAPH3, DLX4, DOCK9, DOP1B, DTNA, ECH1, ELMO1, ENPEP, ENTPD4, FAM89A, FDFT1, FOXC1, FRS2, GADD45G, GAS7, GJA1, GLG1, GMEB1, GNLY, GRHL1, GSTO1, HAPLN1, HRH1, HSD17B4, IL17RD, IQGAP2, ISCA2, ITGA2, ITGB6, IVNS1ABP, JADE1, KALRN, KCNC3, KCNN4, KMO, KRT18, KRT19, KRT8, LDLR, LETMD1, LGR5, LMOD2, LPP, LRRC9, LSM4, LTBR, MAB21L3, MAP3K8, MBNL3, MBOAT2, MESD, MPZL1, MRS2, MTUS1, MYO1B, MYO6, NEDD9, NENF, NKX2-3, NOS2, NPC2, NPNT, NR2F2, NRK, NTAN1, NTRK1, OPN3, ORAI3, P2RY6, PATJ, PDE10A, PDK1, PDS5A, PDZD2, PGS1, PIK3C2G, PIP4P2, PLS3, POU5F1, PPFIBP2, PPP1R9A, PRTFDC1, PRTG, PTPN14, PTPN3, PTPRD, PTPRG, PTTG1IP, QSOX2, RABGGTB, RALBP1, RBL2, RBM15, RESF1, RHOBTB2, RIPOR2, RRBP1, S100A16, SCNN1A, SETD4, SLBP, SLC16A9, SLC20A2, SLC44A1, SLC45A4, SLC52A3, SLC5A10, SLC7A2, SLC7A6, SLCO2A1, SMTNL2, SNX13, SOCS2, SPARC, SSBP3, STS, SVOPL, SYNPO, TACC1, TBX3, TEDC1, TGIF1, TINCR, TLE3, TMBIM1, TMEM254, TMEM44, TNFAIP3, TRIL, TRIML2, TRMT9B, TTLL7, UBR5, USP43, USP44, VTCN1, WDR74, WDR91, YPEL2, YPEL5, YTHDF1, ZAP70, ZFPM1, ZFX, ZMIZ2, ZNF175, ZNF280D, ZNF343, ZNF358, ZNF587, ZNF593, ZNF853, ZSWIM6

Column: pnas.1708341114.sd04.xlsx-3TFs_no_GATA2-gene
Caption: bound by the four TFs, 122 (60%) were up-regulated in the APA+ cell population (**Dataset S4**)
Genes (413): ABCB8, ABCC4, ABCG2, ABHD11, ABHD17A, ABHD6, ACIN1, ACOX1, ACSF2, ADAM17, ADAM8, ADAMTS1, ADD1, AFAP1, AFAP1L1, AIF1L, AKTIP, ALDH3B2, ALKBH2, ANGPT4, ANXA2, ANXA6, ANXA9, AP2A1, AP5B1, APBB1IP, APOB, ARFGEF2, ARHGAP10, ARHGAP18, ARHGAP22, ARHGAP40, ARHGEF18, ARID3B, ARL11, ATF3, ATG9B, ATP6V0A4, ATR, ATXN7L1, B3GALNT1, B4GALT1, BAIAP2L1, BAZ1B, BCAT1, BCL2L1, BCL9L, BFSP1, BHLHE40, BIN1, BIN2, BLCAP, BNC1, BRWD1, BSG, BSN, BTG1, BTG2, BTRC, C16orf46, C18orf21, C1QTNF1, CAB39, CABIN1, CAMK2G, CAPS, CATSPERG, CBX4, CCDC88B, CCNL1, CD164, CD274, CD55, CD9, CDCA7, CDH4, CDK3, CDX1, CEBPA, CEP55, CERS4, CES1, CFLAR, CGN, CHD3, CHD7, CHST6, CISD1, CITED2, CITED4, CLCN4, CLDN4, CLDN9, CLMB, CLMP, CLTB, COL11A2, COL25A1, CORO2A, CPE, CPOX, CRKL, CRPPA, CRTAC1, CRYZL1, CSF3R, CTDSP1, CXXC5, CYB5R2, CYP19A1, CYP26A1, DAB2, DAG1, DCAF10, DCUN1D3, DDIT4L, DDX59, DERA, DGLUCY, DHX30, DNAJC15, DNMT3A, DPP4, DPPA2, DSP, DSTN, DTWD2, DUSP5, DYSF, EFNA1, ELF3, ELOVL6, ENC1, EPHA4, EPS8, ERGIC1, ERVV-1, EXOG, EXOSC3, FADS1, FADS2, FAM110A, FBLIM1, FBXO22, FBXO32, FBXW11, FER, FERMT1, FHL2, FLOT1, FRAT2, FREM2, FSCN1, FST, FURIN, FZR1, G3BP2, GABRP, GALNT6, GATA2, GDF6, GGA1, GJB6, GLB1, GLDN, GMEB2, GNG10, GPR157, GPRC5A, GRHL2, GRHL3, GSTP1, H2AC17, HAND1, HECTD1, HES1, HEXB, HIVEP1, HK1, HMGA1, HMGXB3, HNRNPF, HOXC13, HPCAL1, HPDL, HS6ST2, HSPB8, HUNK, ID1, ID2, IDH1, IDH2, IER3, IFNAR1, IGFBPL1, IL6, INHA, IPMK, IRF2BPL, IRF6, IRS1, ITM2B, ITSN1, JAM3, JDP2, KCNJ13, KCTD14, KCTD15, KDM6B, KIFC3, KLHL4, KMT5C, KPNA1, KRT23, KRT7, LATS1, LAYN, LBH, LIMK2, LIN28B, LYN, MAGI1, MAML3, MANBA, MAP7, MED15, METAP1, MGME1, MGST3, MMP15, MRPL58, MSX2, MYBL2, MYLK3, MYORG, NAALADL2, NF2, NHERF1, NHSL1, NIT2, NMI, NOG, NTNG1, OBSL1, OLFML1, ORC2, P4HA1, PABIR3, PAK3, PALS1, PCCB, PCDH1, PDGFA, PDGFB, PDZRN4, PEAR1, PGAP1, PHLDB2, PIGV, PKIB, PLCB1, PLEC, PLGRKT, PRKAG2, PSMG1, PTGES, PTGFRN, PTHLH, PTPRE, PXMP4, QPRT, RAB11FIP1, RAB31, RAB33B, RAB5C, RAB9A, RAD23B, RAI14, RALB, RALGAPA2, RANBP2, RANBP9, RAPGEF1, RASSF2, RASSF3, RASSF8, RBBP8NL, RBFOX2, RBM47, RBPMS, REST, RHOF, RIOX1, RND2, RNF152, RNF213, RPL18, RPL26, RPRM, S100A10, S100P, SAT1, SATB2, SBSPON, SCPEP1, SDCBP, SDF2L1, SEMA3C, SEMA4C, SEPTIN9, SERINC2, SFXN5, SGK1, SGK3, SH2B3, SH2D4A, SH3BGRL2, SH3TC1, SH3TC2, SHISA5, SIK3, SIPA1L3, SLC16A5, SLC1A5, SLC22A11, SLC23A2, SLC29A1, SLC2A3, SLC35A2, SLC35D1, SLC35E4, SMAD7, SMPDL3A, SNURF, SNX12, SNX5, SOX7, SP6, SPNS3, SPP1, SPRED2, SPRY4, SRD5A3, STOM, STRA6, STRIP2, SULF2, SULT2B1, SUV39H1, SYDE2, SYNPO, TACC2, TAFA3, TBC1D22A, TBC1D9, TBL1XR1, TFAP2C, TFEB, THAP1, TIMP4, TINAGL1, TLE2, TLK1, TMC5, TMEM154, TMEM164, TMEM40, TMPPE, TMPRSS13, TMPRSS4, TMTC3, TNFAIP8, TNK2, TOM1L1, TP63, TPM1, TRAF4, TRERF1, TRIM8, TRPM1, TRPM6, TSHZ3, TUSC3, UFL1, UPP1, VAMP8, VAT1, VTCN1, VWA5A, WARS1, WASHC4, WEE1, WNT3, WNT6, YARS2, YTHDF2, ZBED5, ZBTB1, ZBTB25, ZBTB8A, ZFHX3, ZFTA, ZKSCAN2, ZMYND8, ZNF296, ZNF366, ZNF385A, ZNF444, ZNF503, ZNF552, ZNF641, ZNF750, ZNF823

Column: pnas.1708341114.sd04.xlsx-3TFs_no_TFAP2A-gene
Caption: bound by the four TFs, 122 (60%) were up-regulated in the APA+ cell population (**Dataset S4**)
Genes (34): ACAD9, ARL4A, ASAP1, BNC2, BRD4, C1GALT1, CDH1, CPEB4, DLC1, DLX1, DUSP2, ETV3L, FAM110A, FEM1B, GALNT7, GATA2, GATA6, GNAI1, ITSN2, KMT2E, LAMC1, LIFR, LMO4, MED12L, MEIS1, MRPS23, NAGLU, NEMF, NIPSNAP1, NR3C1, PRKRIP1, SELENOT, SNX24, STARD8

Column: pnas.1708341114.sd04.xlsx-3TFs_no_TFAP2C-gene
Caption: bound by the four TFs, 122 (60%) were up-regulated in the APA+ cell population (**Dataset S4**)
Genes (16): ADAMTS18, ADAT2, ANKRD65, BMP4, CALD1, CDC42EP4, GGCT, MCM2, MTARC1, PABIR3, PEX3, POGLUT3, RHOH, SIRAL2, TRIM45, ZNF83

Column: pnas.1708341114.sd04.xlsx-3TFs-gene
Caption: bound by the four TFs, 122 (60%) were up-regulated in the APA+ cell population (**Dataset S4**)
Genes (461): ABCB8, ABCC4, ABCG2, ABHD11, ABHD17A, ABHD6, ACAD9, ACIN1, ACOX1, ACSF2, ADAM17, ADAM8, ADAMTS1, ADAMTS18, ADAT2, ADD1, AFAP1, AFAP1L1, AIF1L, AKTIP, ALDH3B2, ALKBH2, ANGPT4, ANKRD65, ANXA2, ANXA6, ANXA9, AP2A1, AP5B1, APBB1IP, APOB, ARFGEF2, ARHGAP10, ARHGAP18, ARHGAP22, ARHGAP40, ARHGEF18, ARID3B, ARL11, ARL4A, ASAP1, ATF3, ATG9B, ATP6V0A4, ATR, ATXN7L1, B3GALNT1, B4GALT1, BAIAP2L1, BAZ1B, BCAT1, BCL2L1, BCL9L, BFSP1, BHLHE40, BIN1, BIN2, BLCAP, BMP4, BNC1, BNC2, BRD4, BRWD1, BSG, BSN, BTG1, BTG2, BTRC, C16orf46, C18orf21, C1GALT1, C1QTNF1, CAB39, CABIN1, CALD1, CAMK2G, CAPS, CATSPERG, CBX4, CCDC88B, CCNL1, CD164, CD274, CD55, CD9, CDC42EP4, CDCA7, CDH1, CDH4, CDK3, CDX1, CEBPA, CEP55, CERS4, CES1, CFLAR, CGN, CHD3, CHD7, CHST6, CISD1, CITED2, CITED4, CLCN4, CLDN4, CLDN9, CLMB, CLMP, CLTB, COL11A2, COL25A1, CORO2A, CPE, CPEB4, CPOX, CRKL, CRPPA, CRTAC1, CRYZL1, CSF3R, CTDSP1, CXXC5, CYB5R2, CYP19A1, CYP26A1, DAB2, DAG1, DCAF10, DCUN1D3, DDIT4L, DDX59, DERA, DGLUCY, DHX30, DLC1, DLX1, DNAJC15, DNMT3A, DPP4, DPPA2, DSP, DSTN, DTWD2, DUSP2, DUSP5, DYSF, EFNA1, ELF3, ELOVL6, ENC1, EPHA4, EPS8, ERGIC1, ERVV-1, ETV3L, EXOG, EXOSC3, FADS1, FADS2, FAM110A, FBLIM1, FBXO22, FBXO32, FBXW11, FEM1B, FER, FERMT1, FHL2, FLOT1, FRAT2, FREM2, FSCN1, FST, FURIN, FZR1, G3BP2, GABRP, GALNT6, GALNT7, GATA2, GATA6, GDF6, GGA1, GGCT, GJB6, GLB1, GLDN, GMEB2, GNAI1, GNG10, GPR157, GPRC5A, GRHL2, GRHL3, GSTP1, H2AC17, HAND1, HECTD1, HES1, HEXB, HIVEP1, HK1, HMGA1, HMGXB3, HNRNPF, HOXC13, HPCAL1, HPDL, HS6ST2, HSPB8, HUNK, ID1, ID2, IDH1, IDH2, IER3, IFNAR1, IGFBPL1, IL6, INHA, IPMK, IRF2BPL, IRF6, IRS1, ITM2B, ITSN1, ITSN2, JAM3, JDP2, KCNJ13, KCTD14, KCTD15, KDM6B, KIFC3, KLHL4, KMT2E, KMT5C, KPNA1, KRT23, KRT7, LAMC1, LATS1, LAYN, LBH, LIFR, LIMK2, LIN28B, LMO4, LYN, MAGI1, MAML3, MANBA, MAP7, MCM2, MED12L, MED15, MEIS1, METAP1, MGME1, MGST3, MMP15, MRPL58, MRPS23, MSX2, MTARC1, MYBL2, MYLK3, MYORG, NAALADL2, NAGLU, NEMF, NF2, NHERF1, NHSL1, NIPSNAP1, NIT2, NMI, NOG, NR3C1, NTNG1, OBSL1, OLFML1, ORC2, P4HA1, PABIR3, PAK3, PALS1, PCCB, PCDH1, PDGFA, PDGFB, PDZRN4, PEAR1, PEX3, PGAP1, PHLDB2, PIGV, PKIB, PLCB1, PLEC, PLGRKT, POGLUT3, PRKAG2, PRKRIP1, PSMG1, PTGES, PTGFRN, PTHLH, PTPRE, PXMP4, QPRT, RAB11FIP1, RAB31, RAB33B, RAB5C, RAB9A, RAD23B, RAI14, RALB, RALGAPA2, RANBP2, RANBP9, RAPGEF1, RASSF2, RASSF3, RASSF8, RBBP8NL, RBFOX2, RBM47, RBPMS, REST, RHOF, RHOH, RIOX1, RND2, RNF152, RNF213, RPL18, RPL26, RPRM, S100A10, S100P, SAT1, SATB2, SBSPON, SCPEP1, SDCBP, SDF2L1, SELENOT, SEMA3C, SEMA4C, SEPTIN9, SERINC2, SFXN5, SGK1, SGK3, SH2B3, SH2D4A, SH3BGRL2, SH3TC1, SH3TC2, SHISA5, SIK3, SIPA1L3, SIRAL2, SLC16A5, SLC1A5, SLC22A11, SLC23A2, SLC29A1, SLC2A3, SLC35A2, SLC35D1, SLC35E4, SMAD7, SMPDL3A, SNURF, SNX12, SNX24, SNX5, SOX7, SP6, SPNS3, SPP1, SPRED2, SPRY4, SRD5A3, STARD8, STOM, STRA6, STRIP2, SUCLG1, SULF2, SULT2B1, SUV39H1, SYDE2, SYNPO, TACC2, TAFA3, TBC1D22A, TBC1D9, TBL1XR1, TFAP2C, TFEB, THAP1, TIMP4, TINAGL1, TLE2, TLK1, TMC5, TMEM154, TMEM164, TMEM40, TMPPE, TMPRSS13, TMPRSS4, TMTC3, TNFAIP8, TNK2, TOM1L1, TP63, TPM1, TRAF4, TRERF1, TRIM45, TRIM8, TRPM1, TRPM6, TSHZ3, TUSC3, UFL1, UPP1, VAMP8, VAT1, VTCN1, VWA5A, WARS1, WASHC4, WEE1, WNT3, WNT6, YARS2, YTHDF2, ZBED5, ZBTB1, ZBTB25, ZBTB8A, ZFHX3, ZFTA, ZKSCAN2, ZMYND8, ZNF296, ZNF366, ZNF385A, ZNF444, ZNF503, ZNF552, ZNF641, ZNF750, ZNF823, ZNF83
